Source: Rummagene, which extracts columns of genes from supplementary tables. Genes are given as human symbols even where the study used another organism, and not in the table's order.

Genes (5): IL3, MAPK1, MRTFA, MYOCD, RUNX2
Column: mmc3.xlsx-2G_IPA_Regulator_Effects-Unnamed_4

Paper: PMC10770537 (part 3 of 3)
